Gene lists read by software from the paper's tables and supplementary files (Rummagene). Names were converted to human gene symbols, whatever the organism studied; row order is not kept.

Genes (7): FBXO7, GBA1, LRRK2, PARK7, RAB39B, VPS35, WDR45
Column: biomolecules-13-01435.nxml--Protein
Caption: forms [5]. Several genes have been associated with increase in onset of PD (see **Table 1**)  Proteins involved in PD that affect autophagyα-synucleinDJ-1LRRK2Apolipoprotein E4PTEN-induced kinase 1 (PINK1) and PARKINGBAVPS35RAB39BATP13A2 (PARK9).WDR45FBXO7

Paper: PMC10604695
